Paper: PMC7038551
Source: Rummagene, which extracts columns of genes from supplementary tables. Genes are given as human symbols even where the study used another organism, and not in the table's order.

Column: 12711_2020_Article_532.nxml--Associated_gene_symbol
Caption: were significantly differentially expressed between the genotypes using a nominal FDR of 0.05 (Table **4**)  List of genes with significant expression differences in the tibia between hens segregating for markers defining good (n = 8) and poor (n = 8) bone strengthCBSRRP1BSIK1DDX60PIGP
Genes (5): CBS DDX60 PIGP RRP1B SIK1
